Paper: PMC8978112
Gene lists read by software from the paper's tables and supplementary files (Rummagene). Names were converted to human gene symbols, whatever the organism studied; row order is not kept.

Column: mmc2.docx-2-Gene
Caption: Supplementary Material
Genes (5): MYH7, RAF1, ACTN2, FLNC, MYBPC3
